Source: Rummagene, which extracts columns of genes from supplementary tables. Genes are given as human symbols even where the study used another organism, and not in the table's order.

Genes (20): AQP9 CCL3 CHI3L1 CXCL1 CXCL10 CXCL5 EGR1 FCGR3A FPR1 GUCA2A GUCA2B ICAM1 IL10 IL1B MMP1 OSM PPBP S100A12 S100A9 SOCS3
Column: fimmu-13-961217.nxml--MCC
Caption: CXCL10, ICAM1, EGR1, FCGR3A, S100A12, S100A9, and FPR1, were found ( Figure 4A ). **Table 2**  The detail of hub genesIL1BIL10CXCL10ICAM1EGR1FCGR3AS100A12S100A9FPR1

Genes (20): AQP9 CCL3 CHI3L1 CXCL1 CXCL10 CXCL5 DUSP1 EGR1 FCGR3A FPR1 ICAM1 IL10 IL1B JUNB MMP1 OSM PPBP S100A12 S100A9 SOCS3
Column: fimmu-13-961217.nxml--Degree; fimmu-13-961217.nxml--EPC
Caption: CXCL10, ICAM1, EGR1, FCGR3A, S100A12, S100A9, and FPR1, were found ( Figure 4A ). **Table 2**  The detail of hub genesIL1BIL10CXCL10ICAM1EGR1FCGR3AS100A12S100A9FPR1

Genes (20): AQP8 AQP9 CCL3 CXCL1 CXCL10 CXCL5 DUSP1 EGR1 FCGR3A FPR1 ICAM1 IL10 IL1B JUNB MMP1 OSM PPBP S100A12 S100A9 SOCS3
Column: fimmu-13-961217.nxml--Closeness
Caption: CXCL10, ICAM1, EGR1, FCGR3A, S100A12, S100A9, and FPR1, were found ( Figure 4A ). **Table 2**  The detail of hub genesIL1BIL10CXCL10ICAM1EGR1FCGR3AS100A12S100A9FPR1

Genes (20): AQP12A AQP8 AQP9 CCL3 CXCL1 CXCL10 CXCL5 DUSP1 EGR1 FCGR3A FPR1 ICAM1 IL10 IL1B JUNB MMP1 OSM S100A12 S100A9 SOCS3
Column: fimmu-13-961217.nxml--Radiality
Caption: CXCL10, ICAM1, EGR1, FCGR3A, S100A12, S100A9, and FPR1, were found ( Figure 4A ). **Table 2**  The detail of hub genesIL1BIL10CXCL10ICAM1EGR1FCGR3AS100A12S100A9FPR1

Genes (20): AQP8 AQP9 CLCA4 CXCL10 DEFA5 DUSP1 EGR1 FCGR3A FPR1 GUCA2A GUCA2B HP ICAM1 IL10 IL1B JUNB REG3A S100A12 S100A9 SLC26A3
Column: fimmu-13-961217.nxml--Stress
Caption: CXCL10, ICAM1, EGR1, FCGR3A, S100A12, S100A9, and FPR1, were found ( Figure 4A ). **Table 2**  The detail of hub genesIL1BIL10CXCL10ICAM1EGR1FCGR3AS100A12S100A9FPR1

Genes (20): CCL3 CXCL1 CXCL10 CXCL5 EGR1 FCGR3A FPR1 GUCA2A GUCA2B ICAM1 IL10 IL1B JUNB MMP1 OSM PPBP S100A12 S100A9 SLC26A3 SOCS3
Column: fimmu-13-961217.nxml--MNC
Caption: CXCL10, ICAM1, EGR1, FCGR3A, S100A12, S100A9, and FPR1, were found ( Figure 4A ). **Table 2**  The detail of hub genesIL1BIL10CXCL10ICAM1EGR1FCGR3AS100A12S100A9FPR1

Genes (9): CXCL10 EGR1 FCGR3A FPR1 ICAM1 IL10 IL1B S100A12 S100A9
Column: fimmu-13-961217.nxml--Gene_symbol
Caption: CXCL10, ICAM1, EGR1, FCGR3A, S100A12, S100A9, and FPR1, were found ( Figure 4A ). **Table 2**  The detail of hub genesIL1BIL10CXCL10ICAM1EGR1FCGR3AS100A12S100A9FPR1

Paper: PMC9555215
